Paper: PMC9796580
Source: Rummagene, which extracts columns of genes from supplementary tables. Genes are given as human symbols even where the study used another organism, and not in the table's order.

Column: AJMG-190-377-s001.docx-1-CD2AP
Caption: more are genetic with the majority of these caused by autosomal recessive variants in NPH**S1**  Table S1 Genetic causes of FSGS (sorted by mode of inheritance)  Click here for additional data file
Genes (17): NUP205, NUP133, MAGI2, NUP93, NPHP4, COQ2, ITGA3, COQ6, CRB2, KANK2, NUP85, NPHS2, NUP107, MYO1E, NPHS1, COL4A4, COL4A3

Column: AJMG-190-377-s001.docx-2-OSGEP
Caption: more are genetic with the majority of these caused by autosomal recessive variants in NPH**S1**  Table S1 Genetic causes of FSGS (sorted by mode of inheritance)  Click here for additional data file
Genes (8): SGPL1, PTPRO, WDR4, TTC21B, WDR73, SMARCAL1, PDSS2, PLCE1

Column: AJMG-190-377-s001.docx-3-X-Linked
Caption: more are genetic with the majority of these caused by autosomal recessive variants in NPH**S1**  Table S1 Genetic causes of FSGS (sorted by mode of inheritance)  Click here for additional data file
Genes (5): CLCN5, LAGE3, OCRL, TBC1D8B, COL4A5
